Gene lists read by software from the paper's tables and supplementary files (Rummagene). Names were converted to human gene symbols, whatever the organism studied; row order is not kept.

Genes (898): A4GNT ABCB6 ABTB2 ACP5 ACTRT3 ADAM15 ADAMTS4 ADAMTSL4 ADGRE5 ADGRL1 AFMID AGAP5 AGO2 AHCTF1 AHI1 AIRIM AKAP12 AKAP13 AKAP6 AKIRIN1 ANGPTL8 ANK3 ANKRD33B ANKRD46 ANKS1B ANKUB1 ANKZF1 AP1B1 APIP APOA2 APP ARF6 ARHGAP30 ARHGDIB ARHGDIG ARHGEF2 ARMC8 ART4 ASAP3 ASB6 ASCC2 ASF1B ASIC4 ATG3 ATG9A ATL2 ATP5F1A AXIN1 B4GALT1 B4GALT3 B4GAT1 BABAM2 BAD BCKDHB BCL2L1 BCL2L14 BCL3 BEST2 BEST3 BIRC5 BMAL2 BMF BMP8A BMP8B BRME1 BRMS1 BSN BTBD9 BTD BTG2 BTLA C12orf60 C19orf53 C19orf67 C1QA C1QB C1QC C1orf122 C1orf50 C2 C2CD3 C3orf18 C8G C8orf44-SGK3 C9orf50 CALR CAMP CAP1 CAPN7 CAT CBFA2T2 CBLN3 CBX5 CC2D1A CCDC159 CCDC170 CCDC174 CCDC30 CCDC6 CCDC80 CCT2 CD200 CD200R1L CD248 CD44 CD9 CDC25A CDC37 CDCA8 CDH23 CDHR3 CDK5RAP3 CDK6 CEP70 CFDP1 CFTR CHADL CHD2 CHD9 CHN1 CHPF CHRM1 CHRNG CHST5 CHST6 CISH CITED2 CITED4 CKS1B CLDN11 CLDN18 CLDN19 CLEC3A CLIC4 CLIP4 CLK2 CLMB CMBL CNIH2 CNN1 CNOT11 CNOT2 COL14A1 COL9A2 COLQ COMMD2 COMMD4 COMMD9 COMTD1 COPZ2 COX4I2 COX5A CPLX3 CPM CPSF6 CREBBP CREBZF CREG2 CRELD1 CSMD1 CSNK1E CSPG5 CTIF CTPS1 CYB561A3 CYP1B1 DAB2IP DAND5 DBR1 DCAF15 DCPH1 DCST1 DCST2 DDIT4 DDR1 DDX39A DECR2 DEDD DES DHRS13 DHX37 DLG1 DLG2 DNAH17 DNAJA1 DNAJB1 DNAJB12 DNAJB2 DNAJC11 DNAJC4 DNALI1 DNASE2 DNMT1 DNPEP DPM3 DPPA5 DZIP1L E2F2 EAF1 ECHDC1 ECM1 ECSIT EFHD1 EFNA1 EFNA3 EFNA4 EFNA5 EHBP1L1 EHF EID1 EIF4B EIF4E2 EIF5A2 ELAVL3 ELF3 ELF5 ELOF1 ENAH ENTREP3 EP300 EPG5 EPHA10 EPHA8 EPHX1 EPHX3 EPOR ERAL1 ERBB2 ERBB3 ERH ERLN ERMAP ERP27 ERVW-1 ESPN ESR1 ESYT1 ESYT3 ETV6 EXD2 EXO5 F11R FAIM FAM133B FAM174B FAM194C FAM209A FAM219B FAM222B FAM89B FARSA FBF1 FBXW5 FCER1G FDPS FDX2 FGD5 FGFR3 FJX1 FKBP2 FKBP9 FLAD1 FLOT2 FMOD FNDC3B FOSL2 FOXJ3 FOXL2 FOXL2NB FOXO6 FRMD8 FRS2 FZD5 GADD45GIP1 GALK1 GALNT13 GALNT16 GAS2L1 GATAD1 GBA1 GCDH GCK GCKR GCNT7 GCSAM GET3 GFM1 GHSR GIGYF2 GINS2 GIPC1 GJA9 GLB1L GMPPA GNAI2 GNAT1 GNG3 GNL2 GOLGA6C GOLGA6D GPR160 GPR45 GPX4 GRB7 GRHL2 GRHL3 GRIK3 GRIP2 GSK3B GTF2H4 GTF2IRD1 GUCA2A GUCA2B H3-3B HACL1 HAPLN3 HCN3 HDAC7 HECA HEMK1 HES2 HEYL HIBADH HILPDA HIVEP3 HLTF HM13 HOMER3 HOOK2 HOXB1 HOXB2 HOXB3 HOXB4 HOXB5 HOXB6 HOXB7 HOXB8 HOXB9 HOXC4 HOXC5 HOXC6 HOXC8 HPCAL4 HSPA5 HSPG2 HYAL3 ICAM1 ICAM3 ICAM4 ICAM5 ID1 ID3 IER2 IFNG IFRD1 IFRD2 IFTAP IGFBP6 IKZF3 IL1R1 IL1R2 IL20RB IL22 IL26 IL27RA IL36R IL40 IMPDH1 INHA INO80 INTS9 IP6K3 IQCJ-SCHIP1 IRF2BP2 ITGB4 ITLN2 ITPR3 ITSN1 JAK1 JUNB KCNK7 KCNMA1 KCNMB4 KCNQ4 KCTD14 KEAP1 KHDC3L KHDC4 KLC2 KLF1 KLHDC9 KLHL21 KMT2C KRT18 KRT3 KRT4 KRT76 KRT78 KRT79 KRT8 KRTCAP2 LAMTOR2 LCN12 LCNL1 LDLRAD3 LDLRAD4 LEMD2 LENEP LEP LLGL2 LMAN1L LRP6 LRRC10 LRRC10B LRRC31 LRRC34 LRRC4 LRRIQ4 LSMEM1 LSMEM2 LTBP3 LTV1 LXN LYL1 LYZ MACF1 MAML2 MAN2C1 MANEAL MAP3K11 MAP4 MAP4K4 MARCHF6 MAST1 MCL1 MDM2 MEAF6 MECOM METTL2B METTL6 MFGE8 MFSD1 MFSD2A MGP MICU1 MIEN1 MISP3 MKLN1 MLF1 MMP20 MMP7 MPI MRAS MRI1 MRPL28 MRPL38 MRPL4 MRPS18A MRPS25 MRPS28 MTF1 MTHFD1L MTX1 MUC1 MUC16 MUC21 MUC22 MUCL3 MYB MYBL1 MYC MYCBP MYCL MYL6 MYL6B MYL7 MYNN MYO15B MYO18A MYOM3 MYRF MYRFL NAA15 NACC1 NANOS3 NAT10 NCEH1 NCK1 NCMAP NDUFB7 NDUFS2 NDUFS5 NECTIN4 NEDD9 NEIL1 NEK8 NEUROD2 NF1 NFE2L1 NFIA NFIB NFIX NFYC NIPAL3 NIT1 NKAIN1 NKX6-1 NLGN1 NME4 NME6 NME9 NOL9 NR2C2 NSD1 NT5C1A NTMT1 NUDT22 NUP107 NXF1 OBSL1 ODAD3 OPN4 OR1M1 OR7D2 OR7G1 OR7G2 OR7G3 OXCT2 P3H1 PA2G4 PABPC1 PABPC4 PALM3 PAMR1 PARD6B PAX8 PAXX PCARE PCNX3 PDE4B PDE6A PDE6H PDHX PDIA2 PEX1 PFDN2 PFN2 PGAP3 PGAP6 PGS1 PHB1 PHC3 PHF12 PHF13 PHF14 PIK3CB PIPOX PKHD1L1 PKLR PKN1 PKP4 PLAGL1 PLB1 PLCB3 PLCE1 PLD1 PLEKHA5 PLEKHG1 PLEKHG5 PLEKHG6 PLEKHM3 PLPPR2 PM20D1 PNMT PNPO PNRC2 PODNL1 POLD4 POLR2E POLR2G POU5F1B PPCDC PPFIBP1 PPIE PPIH PPOX PPP1CB PPP1R14B PPP1R1B PPP6R3 PPT1 PRDX2 PRH1 PRKACA PRKCI PRKCSH PRMT2IP PROCA1 PRR12 PRR15L PRR23A PRR23B PRR23C PRR5L PRRT4 PSD2 PSD4 PSTPIP2 PTEN PTGDS PTGER1 PTK2 PTPN3 PTPRN PTX4 PUM1 RAB1B RAB34 RAB3D RAB3IP RABEPK RAD23A RAD51B RAG1 RAG2 RAP1B RARRES1 RASL10A RAVER1 RB1 RBFOX2 RBM28 RBM48 RBMS1 RBSN RCAN3 RDH8 RECQL5 REM1 RESP18 REV3L RFX1 RFX8 RGL3 RGMA RGS11 RHBDL2 RIMS3 RIN1 RIT1 RLF RLN3 RMDN2 RMND1 RNASEH2A RNF13 RNF146 RNF150 RNF19A RNPEP ROPN1L RPL22L1 RPL23A RPL41 RPP25 RPS26 RRAGC RSPO1 RSRC1 RTBDN RTN4 RUNX1 RUSC1 RXFP4 S100A11 S1PR2 SAMD1 SAMD7 SAP30BP SAXO4 SAXO6 SC5D SCAMP2 SCAMP3 SCAMP5 SCCPDH SCHIP1 SCMH1 SCYL1 SDHAF2 SEC24C SEC62 SEMA3B SEMA3F SEZ6 SF3B5 SFTA2 SGIP1 SH3BP5 SIGLEC15 SIN3A SIPA1 SKAP1 SKIL SLC14A1 SLC16A1 SLC17A5 SLC1A2 SLC22A6 SLC25A45 SLC29A2 SLC2A1 SLC2A2 SLC30A6 SLC35A5 SLC35E3 SLC35G2 SLC38A3 SLC39A9 SLC3A2 SLC48A1 SLC50A1 SLC6A6 SLC7A14 SLC9C1 SLFNL1 SMAD1 SMAD7 SMAP2 SMARCA2 SMARCC1 SMARCC2 SMCO2 SMCO3 SMIM5 SMU1 SMUG1 SND1 SNIP1 SNRNP40 SNX31 SOCS3 SORL1 SOX14 SP2 SPDYA SPEG SPINK8 SPIRE1 SPRYD3 SRP9 SRPK2 SRRM1 SRSF10 SSR2 ST3GAL3 STARD3 STK16 STPG1 STX10 STX5 SUPT6H SVBP SWSAP1 SYCE2 SYNE1 SYNGR2 SYNPO2L SYPL1 SYT7 TAF6L TAGLN3 TAS1R1 TAX1BP1 TBC1D8 TCAP TECR TECTA TFAP4 TGFA TGFBRAP1 THAP3 THBS3 TIGD1 TIGD3 TK1 TKFC TLCD1 TM4SF1 TM4SF18 TM4SF4 TMC6 TMC8 TMCC1 TMCO2 TMEM138 TMEM151A TMEM170A TMEM170B TMEM177 TMEM179B TMEM198 TMEM205 TMEM212 TMEM216 TMEM223 TMEM235 TMEM269 TMEM63A TMPRSS7 TNFRSF11B TNFRSF25 TNFSF10 TNIK TNS2 TOB2 TOGARAM2 TOMM40L TPTEP2-CSNK1E TRAF3IP2 TRAF4 TRAF6 TRIB1 TRIM44 TRIM46 TRIM47 TRIM65 TRIR TRIT1 TRMT1 TRMT61B TRPS1 TRPT1 TSPAN16 TSTD1 TUBA4A TUBA4B TYK2 UBC UBQLN4 UFC1 UHRF1 ULK3 UNC13D UNK UQCC2 UQCR10 USF1 USP21 USP3 VARS2 VCPIP1 VDAC2 VDR VEGFA VEGFB VLDLR VXN WBP2 WDR43 WDR74 WNT4 WNT7A WWTR1 YBX1 YEATS4 YIF1A YJU2B YRDC ZBTB12 ZBTB2 ZBTB3 ZBTB40 ZBTB48 ZBTB7B ZC2HC1B ZC3H10 ZC3H12A ZC3HC1 ZCCHC17 ZDHHC14 ZFAND2B ZFP36L2 ZFP69 ZFP69B ZGLP1 ZMPSTE24 ZNF136 ZNF317 ZNF503 ZNF589 ZNF653 ZNF684 ZNF691 ZNRD2 ZNRF3 ZPBP2 ZSWIM4
Column: NIHMS1007071-supplement-Table_S8.xlsx-Sheet1-Table_S8_related_to_Figure_5_Recurrently_TD-impacted_genes
Caption: and NF1 (20% of OV TDPs with class 1 TDs) (Figures 5E–5G and S5; **Table S8**)

Paper: PMC6481635
